Gene lists read by software from the paper's tables and supplementary files (Rummagene). Names were converted to human gene symbols, whatever the organism studied; row order is not kept.

Genes (43): KIT KRAS FBXW7 TET1 CHD4 NRAS MET KMT2D STK11 PIK3C2G ERBB3 ATR PIK3CA BAP1 NF1 ARID1B IGF2R PTEN PDGFRA KDR PTPN11 ARID1A ARAF IDH2 PKHD1 PIK3C2A TGFBR2 POLE IDH1 MTOR POLQ RASA1 BRAF KMT2C ERBB4 HRAS AKT1 PLCG1 PBRM1 MLH1 TP53 FGFR3 APC
Column: 41598_2018_25669_MOESM4_ESM.xlsx-Foglio1-Unnamed_1
Caption: mutations in all 90 genes analysed are detailed in Table 2 and Supplementary Table **S3**  Supplementary Table S3

Genes (48): HERC2 BAP1 TET2 KMT2A ATR MDC1 PTEN SMARCB1 CTNNB1 PTPN11 MET KMT2D PIK3C2A ROS1 KIT ARID1B DNMT3A EP300 PBRM1 ARAF PRKDC PIK3C2G MLH1 TGFBR2 RELN EPHA7 MSH6 POLQ ELF3 PLCG1 ARID1A MTOR ERBB3 PKHD1 ARID2 IGF2R RASA1 KMT2C NF1 SF3B1 TET1 PDGFRA GSK3A POLE FBXW7 ACVR2A IDH2 CHD4
Column: 41598_2018_25669_MOESM5_ESM.xlsx-Foglio1-Supplementary_Table_S4
Caption: detail of region covered by ICC custom panel 1 are reported in Supplementary Table **S4**  Supplementary Table S4

Genes (18): PTEN EGFR RB1 ERBB2 KRAS ROS1 SRC SMAD4 CCND1 FGFR3 ARID1A FHIT MYC APC MET EPHA7 TP53 CDKN2A
Column: 41598_2018_25669_MOESM5_ESM.xlsx-Foglio1-Unnamed_5
Caption: detail of region covered by ICC custom panel 1 are reported in Supplementary Table **S4**  Supplementary Table S4

Paper: PMC5940669
